Gene lists read by software from the paper's tables and supplementary files (Rummagene). Names were converted to human gene symbols, whatever the organism studied; row order is not kept.

Genes (607): USPL1 NCOA3 CREM GDAP2 DYNC1I1 ASPA PSMC1 MAGI3 SH2D6 TJP2 PATL1 TTC9 MGAT5 NPTX1 TEP1 EFCAB8 CCT3 FHDC1 WIPI1 KLF6 ADAMTS1 IPO5 ETFDH CWC15 CAV3 IGF1R DUSP4 NFXL1 SPP1 IL17RD POU2F2 PLS3 ALYREF ARHGAP24 FAM168B MRTO4 TNFRSF11A ZNF18 RCAN1 PSMA5 CD320 SETD1B ATF6 MEGF6 EXOSC2 DBP DAPK1 SPRY1 RAB30 GAS7 NUBP1 USP28 PCDHB6 ECM1 ZC3H10 GALNT15 ZFR ATG3 FOSL2 SFMBT1 HSD17B13 LONRF3 ITIH4 EPS8 NHSL1 CLCF1 ABTB2 HOXD1 CCN2 SCAMP4 MR1 TLL1 CTDSPL WDR12 ZNF281 TXNRD1 GPRC5C G3BP1 RPL7L1 CYBB ATP6V0A2 BMP1 CERS6 RAP1B AGO2 HSPB8 TMEM140 PTGIR NEK8 IRF2BP2 ARHGEF4 NIFK NTN4 METTL22 IQCC SPECC1 RIT1 SH3RF1 LMCD1 PPAN GMFB PPARGC1B DNAJB9 MPRIP OSBPL9 MED8 PPP1R15A PACC1 GPD1 MTRR FNDC3B TSTD2 EEIG1 SYNPO2L RHOJ SPSB1 MTPN SLC6A6 ZFP36L2 MID1 STON2 PLEKHO1 DYNLL1 UROD HEATR5A TRIP4 AAK1 GCKR ASCC3 CACNA1S HYAL2 ABT1 SCO1 AREL1 ELMOD1 RNF115 NR4A1 HSPA13 IP6K3 DIRAS3 TMEM216 FSD1L NOX4 RNF167 LYSET CHRNA9 CKS2 ADAMTS5 MACF1 CASP7 HP1BP3 HMCN1 DYNLT1 H2BC3 FTSJ1 ACKR4 SACK1G MSR1 SAP30BP MYH9 PPP1R3B WFDC1 SLC7A1 LMAN2 HSPB1 RYR2 PLOD3 GBGT1 LAMC2 TIAM2 CREB5 CD63 PDE8A DDX27 CASP10 SDR39U1 ABITRAM NSMCE4A EPHA1 CYLD ARMC6 EEIG2 EIF2AK3 EIF4E REXO4 PRRC2C LGMN SLCO3A1 SWAP70 RSL1D1 ITGB3 SMARCC1 CACNG6 ANKRD1 FBXO33 TMEM165 TRIM54 OSGEP NAV1 LAMC1 NR4A3 HMOX1 DCBLD2 KCNC1 ZFAND2A TRAPPC2L QTRT1 SAMHD1 HDGFL2 KHDC4 ZNF576 PANK1 VASH2 ATP6V1D S1PR1 PEX39 ZSWIM4 SNAPC2 FLNC SLC20A2 FSTL3 CTR9 NMNAT2 TMCC3 EXOSC1 NFIL3 MYH7 MYOM3 PXK ATOSB CCNY MICAL3 ABLIM1 MAST4 ITGA1 EGR3 IL1RAP FAM117B PPL CRYAB PLA2G7 NPC1 CD163 PIK3CB SLC25A33 HUS1 SMAD1 KIF3B IER5 AMD1 TOB1 DIP2C CHORDC1 KLHDC3 ADPRM ZNF691 MAMDC2 SLC4A11 RRP15 CWC25 FKBP11 USP7 TMPPE EGR1 KCNE4 ZFP36 RETREG1 ABHD2 CNN1 NFKB1 TMEM50B RGS10 PEA15 GEM DAPK3 HSPH1 B3GAT2 GADD45A MAP1B CDH15 ZRANB1 GCH1 CSNK1G1 NPM3 PTX3 SLC46A2 TP53INP2 GNL3 SH3BP5L DSTYK LY96 PPP2R5B IFNAR1 CLDND1 GREB1 TMEM9B UBASH3B CNOT6L DUSP1 PINK1 ATF3 LRRC8D NRAP DNAJA1 PLPP7 ODC1 CCT2 STX3 YEATS2 AMPD3 MRPL55 EGR2 KLHL40 RRAD MAP3K12 SRXN1 ELOF1 NVL TM2D1 LFNG EAF1 VPS37C PYGM ARHGAP6 NANOS1 MYO1E OPCML ITGAV OTUD1 LRRC8C KSR1 ATP6AP2 NANP TMEM203 SPINT2 GPRC5A SMPDL3A GEMIN5 TRIM2 ADM DNAJB6 FOS RRP7A PPARGC1A DUS4L HSP90AA1 CCT8 B4GALT5 PSMD14 ARID5B LOXL4 MAP1A WARS2 KCNB1 CHAC2 TFB2M MYH14 CSF2RB POLR2H POLR1C MYOM1 CAAP1 GOLT1B GPC1 ADORA2B ITGA6 DAD1 ITFG2 CBLB LPGAT1 CD9 NAT9 METRNL SRGN TNFRSF12A ERN1 STC2 BEST3 FNTB WDR74 TRIB1 HABP2 SULF1 NPNT ERRFI1 EMSY HMGCR MTMR6 ARG2 ZSCAN20 DBR1 ATP2A2 P4HA1 APLP2 ZNHIT1 CHCHD4 ARHGAP21 MIDN RGS1 IER2 TMEM63B CD276 HEATR3 PEG10 COX7A2L INHBA CNKSR2 PTGS2 RUBCN MFSD6 PIGW MYO19 CIART CCDC102A ARL15 KANK2 KAT2A MRPL35 HAPSTR1 KBTBD6 SLC38A2 DLGAP4 HOGA1 TRAK2 HES2 IL2RA SIK3 DDX6 PVR BICD2 SNX25 TRAM1 IQGAP1 ARID5A MS4A2 OSTC CLDN9 ARMC7 PHLDA2 PLXNC1 CCN1 SLC35E3 PPP1R14A SLA POFUT4 BTG2 ZFAND2B DGKD BAG3 SRPK2 TLL2 ANKRD10 UCK2 NKAIN1 GLS SLC16A1 MFHAS1 HCFC1R1 ARFRP1 PGBD2 HIPK2 PGM1 UBAP1 TRAFD1 TRIM7 HTRA3 DIP2B LNX1 IL13RA1 MAP2K3 NR4A2 LRRC59 PTGES3 TNPO2 YWHAH TBC1D1 NARS1 STMN3 TAF9 PSMA7 ITGB1 SEC23B DYNC1LI1 PMEPA1 ELOVL1 ZNF385A GRK3 RASGEF1A KATNAL1 CDKN3 SELENOS ZKSCAN1 PPP1R10 ARRDC3 VANGL1 CHAC1 ANKHD1 CROCC GNPTAB ARL3 PPRC1 SOD2 DUSP14 CPLANE1 EIF4G2 PLXDC2 PPP2R1B UGGT1 UBE2Z HIRA GAL3ST3 CTSW MYBPC2 KANSL1 TBX3 BCAT1 GAREM1 HSF2 NT5M SGCG FBXL4 MAP3K8 CPM LSM10 LONRF2 CCDC6 DAAM1 STIL ACTN3 EXOSC3 PLCXD2 SNRPA1 GMPR RPS21 SART1 SIAH2 RUNX1 FOSB SMIM3 PPIL3 SNRPE ASB11 CXCL2 ST14 CDH2 PSMD12 MDGA1 SLC11A1 DDB2 AP1S2 ABRA KLF5 SLC35A1 F8 SPATA20 AVL9 KATNA1 LUZP1 DDX3X RNF4 SLC16A14 SMG1 PARD3 FLVCR1 MREG JAGN1 C4orf46 TBC1D9 SLC66A3 TRAF6 WDR91 ABHD5 CACNB1 SRSF7 ASAP1 LMOD2 KPNA1 EMP1 SERP1 TIRAP RABIF NUFIP1 MAFF APOLD1 KAT6B EIF4E2 NSG1 WDR4 KLF10 NDUFAF5 CSRNP1 PRSS23 ACSL1 PRKAG2 HK3 HSPA4 EBNA1BP2 CARMIL1 ATR IL18 DNAJA4 TOB2 ANKRD17 KIAA1217 ANKRD34A CBFB ZDHHC3
Column: 12711_2020_579_MOESM7_ESM.csv--gene_name
Caption: analyzed the correlation between trait phenotypes and gene expression levels. Among the 13,450 genes, **7**  Additional file 7: Table S6. Correlation analysis between seven meat quality traits and gene expression level

Genes (1844): GOT2 TMBIM1 DTYMK ABHD14B SLC2A4RG KIF3C SERINC1 KARS1 TMEM243 GADL1 MTDH IMP4 PPARD ACO1 RAC3 CXCL12 LNPEP TMCO1 STK11 EHBP1L1 ALDH6A1 ATN1 KLHDC4 TRIM63 ACOX3 SELENOM ZNFX1 RPL27 RAB21 VARS1 FAM32A DGKD ATP6V0C LRP5 MAPRE2 SHISA2 ATP6V1F PSMA7 UBALD2 GEMIN5 STX16 WSB2 DDX6 SURF1 LAMC1 PHKG1 SLC16A4 NT5DC2 EAPP AKR1B1 CTSZ IRAK1 TRAPPC5 PLAC9 ANXA11 RNF157 ALKBH2 NUCLEOLIN MYH4 CPD CASQ2 DUSP23 CST6 MYO1G PLEKHF1 SLC16A5 METTL26 MRPL12 CPT1B ATF4 APLP2 TIMM10 PIP4K2B C1QTNF1 GFUS TMEM182 COX6A2 LGALS1 PLEC ACO2 PHF5A KCTD3 ANKRD1 MAP3K15 YPEL3 BLOC1S6 PLEKHN1 BCL2L13 RHEB MAPT SQSTM1 FLII PIGY CALM3 MED4 TMEM38A C2CD3 SLC7A8 PPP6C EPPK1 NEURL1 EPHX1 NR1H2 SLN EIF1AD MAVS GEMIN4 CUEDC1 TRPC4AP COL15A1 ABCA9 ACSF3 ALS2CL PLA2G12A RFXAP RPL7 PSMB6 P4HA1 EIF4G1 SNAI3 PEF1 DNM2 VPS52 ETS2 BTG2 KIAA0513 ARFGAP2 PINK1 CTSF PSMB10 PDXDC1 FURIN NREP ZNF106 DDO ICMT COL14A1 RAB32 FDX1 SPARCL1 EMC7 PNKD MBD3 MRPS25 PDAP1 ECM2 PPP1R3C DDX17 JPH1 TIPRL LMOD2 PMP22 IGFBP3 SMPDL3A TXN2 GPAT4 RHOBTB2 HSPE1 SLC35B1 SYNGR2 OAF HYPK ABHD2 SCARF1 POPDC1 TMED5 EFHD1 GCAT MED28 PTP4A2 GPD2 NMRK2 COA4 COX10 PTPA MRPL16 CTSC CCNDBP1 WARS1 TBC1D10B AIFM1 RSRP1 DDX1 NDUFB10 IPO13 MAPKAPK3 MYBPC2 CSTB MPRIP IL10RB SIRT5 PPP3CC SAP18 ACSS1 CDK5R1 SEC24A CDC42EP2 SERHL2 ARHGAP18 GOLM1 CFLAR TXLNB IK NUP50 BCL6 ST6GALNAC6 PTGIS PNMT OGFOD3 CCT4 WDR37 RETSAT MLLT6 CYB5R1 OXCT1 KLHL27 MLF2 MRPL18 DGAT2 CA14 RENBP PRKCQ CCL26 DCAF11 PSMB4 SMIM3 DPH2 PLPP1 HMGCL SLC6A8 UCP3 RAF1 NME3 ACTG1 RHOBTB3 MPDZ EIF3L RFNG SH3BGR CHLSN UBE2R2 REEP5 GRK3 HDGF BCAT2 ZFYVE28 NUDT22 RAMP3 DES STK24 DST PTPMT1 ITIH4 SPOCK2 KCNH2 TEX9 DYNLT1 POLR2I SDC4 AKT2 MGST2 NET1 SLPI CLU MAPKAP1 CLDN7 ATP6V1B2 PDCD5 MRPL45 RPS19BP1 RDX AIRIM BFAR TPD52L2 FEM1A EIF3I UBE2L6 CCNG1 FN1 VEGFA ALDH3A2 CREG1 ARRDC3 SLC31A2 ACSL1 METAP1 ARHGAP1 C11orf68 ANKRD23 SOX10 RPS3A HIPK4 CRIM1 FXYD6 MOB2 SON RNF144B PPP1R15B RMND5A RGS5 CDK16 POLR1A BIRC3 CPSF2 TSFM CAP2 EPN2 KCMF1 GTF3C1 EMP1 STAC NDUFS1 ME1 UBE3C SERPINB6 IVD VWF KSR1 PITRM1 PCMTD1 PPFIBP2 LRRC39 TMEM126A ENTREP1 COL6A3 PFKFB3 PPP1R15A TAX1BP3 SUCLG1 LMCD1 HMCES TMCO6 SLC41A3 ASB18 RNH1 EXOC2 FBP2 ZFAND5 AIDA DNPEP AVIL PPP1R3A USP28 OLFM1 LINS1 LY6E SF3A2 TATDN1 NME2 CTSA SLC47A1 ZC3H7B NIFK HRC CLINT1 HOMER2 MFN2 SMPX NUDCD3 DAAM2 RNPEPL1 RETREG1 DYM VPS72 PCMTD2 FLOT1 AGAP3 LTAP1 PNPLA2 BIN1 TMEM201 CCDC63 DRG2 TMEM263 OSBP TMEM126B MRPL57 RRP1 ETFA TNNI1 RIMOC1 ZNF622 CRYAB KLHL40 MIB1 SMCO4 BCCIP SMYD1 YIPF7 IGFBP5 KLHL38 APRT GRK2 NPC2 TNIP1 DDRGK1 HSPA4 RCC1L SNU13 AKAP1 PARK7 TGFBI SERPINH1 ART1 RNPS1 RPS14 GPC3 ALPK3 PPP1R12B TLN2 TGIF2-RAB5IF TMEM140 PLXDC1 NCSTN APBB2 AIMP2 HSD11B1 C1R MLX SHISA4 NT5C1A VEZF1 AMOT SDHD KLHL21 AHSA1 TBCD PVALB NCK2 RPL3 SMTNL2 RANGRF GRB10 NNT CLIC5 PGAM2 DPP9 MLYCD AFF1 BTF3 ACTR1B CTDNEP1 TSLIG1 CDH13 SPG7 MIEF2 RAB1B ACSM5 UBTD1 AQP3 CAND2 TMEM134 MAP7D1 SPP1 SCHIP1 DUSP28 ECI2 LDAF1 SPRYD7 GSTK1 MRPS14 BRD2 TAF7 TUBA1B ADI1 LRPAP1 SMYD2 SFRP1 GNLY RRAGC FABP3 SMIM12 HOMER1 FNTA POP7 ATP5F1E TOLLIP METTL22 ATG4D LMOD1 ARPC2 ABCC9 NPLOC4 PUM2 ZYG11B CCDC90B GAS6 SLC20A2 SMCO1 NENF SETD3 TLE1 SPAG8 EMILIN2 KCNS3 RPS23 ULK2 OCIAD1 CYYR1 NF2 ZFP36L2 ITGB1 ATP1B1 ANK1 AOPEP VCP HERPUD2 KLHL41 DGKZ NNAT ITGA7 SCARB2 ATE1 CCNY MRPS10 RNF166 TAGLN ZBTB40 ZFAND2B DCXR RAB5A FAM219B COA3 ATP2A1 ARHGDIA PRKAG3 PDCD4 SGCD CFAP97D1 VPS51 AMOTL2 IFITM3 TMT1B CDH15 RPL3L MYOC NMT1 HIF1AN PEMT RAB14 LIG3 PHKB AMZ2 CBX6 CAMK2A SERINC2 CCDC107 CCPG1 CAST HNRNPA1 UBE2O ERCC5 MYL3 PAIP2 TSC22D1 ANKRD33B DAPK3 PLIN4 POFUT4 PRDX6 SYT8 ACTA1 MYBBP1A SLC7A5 EML1 LACTB RPP25L TPM1 NARS1 KCNK7 DHRS7 SGTA RARRES2 CYB5A MAPK12 YAP1 LRRC2 SLC48A1 SCP2 PHB1 LIMS2 CCDC9B PTGR1 LYSMD2 SCPEP1 POFUT2 UBE2G1 MTSS1 SULT1A3 KYAT1 HBS1L RACK1 JTB RRAGD NAT9 PRKACA FKBP5 ACTN2 MOCS3 ASB13 H6PD EBNA1BP2 CAV3 SELENOP MLXIP VOPP1 NCAM1 RAMP1 YIF1B TIMP3 GSN FBH1 SLC29A1 PRDX5 COQ4 CASQ1 BRWD1 USP40 NCAPD2 ITSN1 PSAP CD80 HIKESHI MRNIP CLDN15 ACOT4 NAMPT PHLDA3 SGCB MRPL40 ZC3H6 COL1A1 GET4 CAMK2D MRPS26 TMPO DUSP29 BANF1 NHERF1 PLCD4 LIN7B HADH TRIP6 THRA WDFY1 SSPN MALL HACD1 MYL1 PARVB HGH1 THBS4 TOR1AIP1 SCN1B KLF10 CALM1 ERGIC1 ATP5F1A GLI4 ANKRD10 UBFD1 CMYA5 NFATC3 CCDC124 HIGD2A ARAP1 TOB1 FKBP4 TM2D1 MAP3K11 SYNPO2L RERE CENPO TMEM11 COL1A2 IGFBP7 ABCC8 F2RL2 TSPAN17 RPL17-C18orf32 TTC7B RSL1D1 COL4A2 AP5Z1 LRRC47 DLGAP4 RCSD1 GSTZ1 UQCC3 RPS5 SBDS AMOTL1 NPNT CYS1 MAPRE3 CHMP1A GAA YKT6 CDKN1A SF3A1 USP24 CAPN6 CKM SLC25A39 MYCT1 LUM B3GALNT2 EXOC4 COG3 XIRP2 BSDC1 MRPL48 ATP2A2 ECHDC3 PHYH ACKR3 DNAJA3 MVP SNX9 STAC3 PFN2 SURF2 ATF3 MAP4K3 BAG1 ITPA H2AC20 MIPEP CSRP1 FADS2 ECHS1 RPS20 G0S2 R3HDM2 MZB1 SAMM50 IARS1 TECR TBC1D7 RPP30 PSMC5 GPRC5C CASTOR2 SLC16A3 CALML6 ARK2N C10orf143 ANKRD2 RPLP2 NBL1 EIF2AK1 FHL3 CYBRD1 TMEM109 COX17 IRS1 STK40 VAT1 MCFD2 PDE1B COPS7B SHISA5 POLR3H ZMIZ1 AS3MT ECHDC2 AKT1S1 MDH2 PKIA SNRNP200 GALNT2 ANXA5 DHRS3 SPECC1 GRWD1 PPOX DDI2 SAFB2 SGK1 TOR1A PSTPIP2 H1-10 PPFIBP1 LMF1 IFRD1 PNPO NAGA COPB2 CYCS S100A6 TNNI2 DYRK1B RPS6KC1 CAPZB TTC4 GTF2H5 CYB5R3 ZNF16 YBX3 CFAP90 C19orf53 ARFGAP1 HJV TDRD7 GTF3A FMC1 KPNA1 DUS1L ASB15 LIMK1 UBE2G2 PLIN2 TSC2 TBC1D17 FCGRT EGF MICAL2 HBB RPL13 CYP2B6 EEF1AKMT1 PTGES3L CARNS1 PPP1R1A CBFA2T3 ATOX1 JSRP1 PTPN21 DUSP8 C11orf96 UBXN1 GPR146 ESYT2 ACTB TMEM223 MYH3 PFDN4 RPS28 ADCY2 VIM CARHSP1 CSRP3 ALKBH5 PLEKHM2 NOL7 FLNC PTPRQ CZIB CIAO2B AGT LSM10 PLAAT3 CACYBP COMMD9 MYG1 GGA3 SUCLA2 FOXK2 MEF2C PTDSS1 ABRA NUP88 GLUD1 TAPBP CAVIN4 POMGNT1 SYVN1 RAB11B LONP2 GPATCH4 CTSB IER5 BUB3 NTN4 JOSD2 PPP4C FAM78A CLDND2 CORO6 FBXO32 ASB6 CLN6 SLX9 ST6GALNAC4 SLC37A4 G3BP2 ZNF277 SVIL ITGAM PLCD1 IVNS1ABP DVL2 NDUFS5 PSMD6 SH3GLB1 FRMD3 TACC2 RPL32 AP5B1 CHCHD10 CBX7 IGFBP6 SCAF1 EFR3A NGLY1 KANK1 GTPBP2 IRF2BP2 MAP2K2 ACTR3B SYCP3 DNTTIP2 HK2 FBXW4 SRP68 FH DCTN3 GRHPR ACTMAP SLC45A1 NSUN2 HSPB7 RGCC ENO3 SLC22A16 CWF19L2 HSPB1 KAT2B ACADSB DHRS7B FTL PFN1 KDSR RPS9 COX4I1 STAT5B ZBTB25 TIMP2 DIPK1A MYOD1 MYBPH CAV2 GPD1L GPC1 PSMA3 TMEM59 MAN2A2 TRPT1 PRSS53 CWC15 GLRX3 ABLIM3 KIF13A ELAC2 SLC15A4 CD74 MRPL51 OS9 EYA4 MYH7B LPCAT3 ITPRID2 TEAD1 USF2 DTNBP1 NDUFA8 LAP3 ART5 RNASEH2B BABAM1 ATP1A1 RP9 SF1 SOD2 RBX1 PRSS23 ZNF768 EMG1 FASTKD1 TMEM9B GADD45GIP1 PLVAP ST3GAL1 CAMLG WIPF3 MAPKAPK2 COX11 PGS1 HSPA2 GPX7 PCYOX1 CYB561A3 LIFR C1S CAT PPP1R35 TSPO KLHL24 ELMOD3 TXNIP RSAD2 PC STIP1 ERCC2 ARL14EP MAFK NDUFB9 SHARPIN CAPN2 FZD7 PICK1 ACOT13 RBCK1 PCDHGC4 NAA38 ITPRIPL2 NDRG2 MYL2 ZFAND3 MARVELD1 G3BP1 CUX1 CHCHD5 MGAT4A DDX47 MBTPS1 GYS1 AKAP6 PHKA1 UBXN2A MYOT RPSA MYPN EPAS1 CAV1 PGM1 ARX PGP CXXC5 PYGL NXN RPL38 ATL2 TNNC2 SGCA CRLS1 VPS28 ENO1 CD247 CDKN1C ARL2BP CILP HMOX2 MYL9 KIF1C GARIN5A TUBA8 BPHL RPS3 EIF4E3 RBM38 DCN FSTL1 MYF6 LMO7 ACADL HSBP1 BDH1 FOLR1 NOB1 ASPSCR1 CUL4A SELENOO LTBP4 MYORG ECE1 OIP5 SH2D3A TUBB2B TMBIM6 TOMM20 KPNA6 PGAP4 PEPD MYO18B CTXN3 EEPD1 BST2 SDR39U1 LMNA SELENOF TP53BP2 TXNDC15 NSMCE1 CBR4 ZCCHC24 ALDOC CCS CHP1 MRPL11 NUDT7 GNA11 FECH NAA20 DYNLL2 TRIP10 PPP1R27 SMIM20 EEF1D C1QL3 ANKRD39 VPS26B SART1 RHOQ TAS1R3 MDM4 FBXL4 RNF207 ITIH5 GNAL NELFCD MRPL3 APOBEC2 RAP1GDS1 UNC50 TPM2 HDLBP EWSR1 BTBD1 ALDH4A1 TMEM120A CNIH1 IFNGR2 CALD1 H2BC5 MRPL28 MAPK14 KCNC4 ATP5PO ERAL1 PDE4DIP PIGT CDC34 MCRIP2 CTDSP2 GARRE1 PSMG3 MYLK2 WDR77 ANXA6 ST6GALNAC2 NUSAP1 GNA12 CLPTM1 CRCP SLC2A4 BRD9 EIF3D HUS1 EZR EIF3H THY1 SPSB2 UBC IGF2R SEMA4D POLR2C MGP CDNF P3H2 OLFML2A KCNJ18 SHMT1 ALDH7A1 C1QA DUSP22 PTGES2 MTMR1 EHD1 PIP4K2A ADIRF KLHL29 PDLIM7 D2HGDH TFPT EZH1 RPL9 RPRD1B SPNS1 SH3RF2 QRSL1 LYNX1 EIF1 DNAJB6 CAPNS1 CALCOCO2 COX6C SCLY TRAK1 MSRB1 TTC23 ZNRF1 ANTXR2 PKDCC ADIPOQ ACTR10 FBXO40 ILRUN CTU2 RPS27A THBS2 SRP19 TBC1D8 EIF3A SCRN2 CASKIN2 RMDN1 FAM3A FAM53B GADD45A SOD3 NUCKS1 SRA1 PTER UQCRC2 FMO1 OSER1 ST3GAL2 CLOCK SYMPK NEU3 TUBG1 MTHFD1 CST3 HECTD3 CD83 AGL SCN4B DMAC2 FUS NFE2L1 HSPB3 BHLHE40 SEMA6C APOE UBTF SYNE2 TRMT2A ENDOV CCDC158 RILPL1 COQ8A PPP1R14C FBXO31 CLNS1A EPN1 TEX2 AMPD1 USP2 TMEM214 PALMD HINT3 NDUFA6 SERPING1 CDC37L1 ROCK2 LACTB2 LSMEM1 SCD ING2 FLNA ARFRP1 TFEB MYADML2 CTSD ZNF583 QTGAL WNK2 ACTN4 DVL1 FOS UBE2Q1 YME1L1 SGCG COG1 CD151 STRAP PDK2 UROS STAT3 SSR1 NTMT2 SOD1 APOA1 H1-3 HSD17B12 FHIP1A LGMN AIFM2 BRD3 CHD5 MAF WTAP RGMA HS6ST1 MRC2 NR4A1 PENK KLHL31 HSD3B7 APBB3 AHNAK NUDT3 RAPGEF1 PREB LARS1 GNG10 MEF2A SRF RPUSD1 NT5DC3 BCAM OTUD1 SRRM2 NEXN CAPN3 RPS6KB2 MIB2 NUDT13 PEX26 ADAM19 PRELP TMEM98 MPHOSPH8 DPH3 LIPE TPT1 PTP4A3 ART3 ELN MRPS23 TXNDC5 SAYSD1 MYH7 PIK3C2B KLHL30 YIPF5 HERPUD1 LTA4H OGDH ATP5F1C MCCD1 GTF3C5 MRPS24 TEAD4 TRMT112 PSMD2 SYNPO OAS2 ANAPC16 RPS6KA3 SLC43A2 HSPG2 MYH9 ATXN7L3B IFIT1 IAH1 ZNF74 APP PKM DELE1 PTRH2 GRTP1 MUL1 NRP1 LEPROT MRPL37 MVB12B OPTN LIMD1 SFRP2 FCN2 ATG3 ARHGAP35 HSPA8 UNC45B KBTBD12 MSS51 CACNA1S ADSL MPC2 C10orf71 NUDT9 TUBB RPS4X ACADM NOM1 HSPB8 GSS E2F6 CCN2 MIA3 CD276 VGLL2 AURKAIP1 NEK9 RPL30 TMEM183A DAPK2 DHCR24 TPI1 ATP5PB ARMC6 SAMD8 SULT1C4 KANSL2 UCHL1 PERM1 CORO1B ASB5 PLA2G7 TMED7 NAXD STOM VPS41 MIF4GD EHD2 LRRC20 MMACHC ATP6V1G1 MYOZ3 MRPS18C SLC29A2 MAP3K20 CCM2 SACS GPX1 ECH1 CRAT HOXD8 FLOT2 POLR3D ZNF358 NEU1 GFOD1 RBM33 DNAJB1 UXS1 SUN1 OSGIN1 SLC25A4 PLBD1 PDCL3 POLDIP3 DUSP3 APOD ASB1 TGM2 TNNT1 SLC25A34 ORMDL3 PLAC8 NPEPL1 MYBPC1 LRRFIP2 CKS1B ACADVL THYN1 LTO1 FBXO9 HIBADH EIF3B ECI1 EIF4EBP2 NFIA AP2S1 SIX1 CHRNA10 TOM1L2 PREPL CHCHD7 ATXN10 C8orf33 LIMCH1 CKMT2 BCAS2 MAFA C4BPA ACOX1 ABLIM2 TRUB2 ABHD4 DCUN1D2 KANK2 ANGPTL2 GPI RBM24 EGLN3 RPL26 ZRANB1 RFXANK MRPL4 COPA YWHAB MFAP4 POMP TWF2 ANTKMT GCLM CHRAC1 C22orf23 TK1 CAVIN3 WDR55 C1QB ASNS HSPA1L DHDH PSMC3 LONP1 SYPL2 LRP10 RNF114 DNAJB2 GPD1 COQ9 GPR157 APIP FSD2 TXNDC17 GYPC C6orf62 STAT5A NAXE MVD QSOX1 SPPL2A GLG1 NRAP CRY2 SCN4A ARHGEF7 ABR ASB10 TIMP4 FBXO30 FUCA2 MLEC UBE2Z LMBR1L LPIN1 MYH8 MDM2 CFAP70 CDK9 OTUB1 PACSIN3 MAP1LC3B CSNK1D ADCY3 SPTBN1 CDK10 MYO5A ATG16L1 CEBPZOS RRAD TBCB FHOD3 BNIP3 MAP2K3 CNOT6L ATP1A2 PRXL2C TFAM C1orf21 NDUFB2 DHRS7C IDH2 SFXN4 PDLIM5 FXYD1 NES PAK2 SIRT2 TSPAN9 SMDT1 HIPK3 SYNM KIF1B CD81 YIPF2 DUSP1 PXDN P3H1 RNASEH2C ZDHHC9 MYOM1 MXRA7 POLR2E KLHDC8B KDM2B PALLD MMRN2 MALSU1 FBLN2 ZZEF1 RNF125 TCP11L2 CFL1 ARIH2 HTATIP2 IMPA2 EMP2 BCKDK DOK5 MTRR CCDC28B PRDX3 ADPRHL1 S100A1 ABCB6 TSSC4 MPC1 MFF HHATL SLC25A25 TRIM54 TUBG2 RCAN1 SMIM8 ZC3H11A C4orf54 MKKS PDE4B CDIPT TUBA4A CD99L2 NDUFS6 RRP7A CTSV NCBP2 CIDEA MESD EEF1B2 CNTFR WBP2 F11R FHIP2A CSNK1A1 ATPAF2 PDIA4 CCDC60 TNFSF10 LAMB1 VLDLR MMADHC SUN2 FN3K SPTB ZFAND2A CD82 CD9 EEF2K ATP5F1D PEA15 ABCC1 FDFT1 PRSS12 SF3B1 BAG3 CLUH RAD23A DUSP10 COL5A1 KEAP1 ASB2 POLDIP2 CNP DDIT4 RAB10 PSMC1 SETD7 ZBTB16 EIF4H PDE4A MID1IP1 GON7 UBE2D4 TNNT3 INPPL1 CMBL PAK1 MMP2 HES4 STK25 MRPS11 KAT8 TRIM28 CACNG1 B2M CAMTA2 LZTS2 PRADC1 PRKAA2 STARD10 RPS6KA2 EIF2B3 MBP GBA1 CLASP1 ITM2B PFDN1 PGM2L1 AIMP1 PIN1 RNF7 RXRA LHPP RXRG MKNK2 SNX3 CDC42EP1 TSLIG3A GINM1 PIGK ACTN3 PDZD9 CREB3L2 IGFBP4 GAPDH PDLIM4 TOB2 PFKM DYSF PRKCA TRIM72 GPX3 EIF3F TMOD1 TCAP CHCHD3 CTSH ANKRD13B DDX51 GDI2 NDUFS3 COMMD10 PDLIM1 CACNA2D1 AK1 IL34 LDHD PUSL1 CNKSR1 CALR RANBP10 ACSF2 NDUFV3 CNN1 UBB POLE4 SORBS1 LPL GRSF1 KLF11 NADK MYH13 CHST10 EEF1A2 PALM2AKAP2 SLC4A2 MYOM3 ATG5 SLC3A2 NDUFA10 ACAT1 SPARC PIPOX HADHA DDIT4L FYCO1 SNUPN LMOD3 PLPP7 PRNP PRKAB2 INSYN1 MIMS2 FHOD1 VCL FBXO3 TXNDC12 PDLIM3 RGL2 H2BC21 BLOC1S1 COMMD6 SRL CHURC1 ITGB6 BAIAP2 CCDC6 MAPK3 TCEA3 YWHAG FOXO3 VCAM1 COXFA4 TRIM5 CAVIN1 SYNGR1 TMX4 B3GAT3 RNF14 SSH2 UBE3D TMED10 SLC12A2 HABP2 TCP1 MYOZ1 TMEM184A IDH3A PECAM1 ESD GALNT11 MCRIP1 PYGM MFGE8 RNF34 DPM1 EIF2D DUT ASPH FGL2 H3C6 RELA CCT8 NCOR2 PAAF1 ADORA1 GMPR EXOSC7 SH3BP5
Column: 12711_2020_579_MOESM6_ESM.csv--gene_name
Caption: 2d. We identified 9815 significant ASE SNPs in 2253 unique genes (see Additional file **6**)  Additional file 6: Table S5. Results of the ASE-eQTL by ASE analysis

Paper: PMC7547458 (part 2 of 2)
